Paper: PMC12768439
Source: Rummagene, which extracts columns of genes from supplementary tables. Genes are given as human symbols even where the study used another organism, and not in the table's order.

Column: tjb-49-07-811.nxml-Table-Head_gene
Genes (9): DZANK1, FAM24B, FGFR2, HSPA12A, PDZD8, PRDX3, ROS1, SHTN1, YTHDF1
